Gene lists read by software from the paper's tables and supplementary files (Rummagene). Names were converted to human gene symbols, whatever the organism studied; row order is not kept.

Genes (18): BCR, BRINP3, NR1D2, SWAP70, NKX2-4, MRTFB, CCND2, SPI1, ARHGEF25, HSPA4, PLEKHA7, ATF7, DYNC1I2, IRF4, GHR, MICAL2, NCAM1, CADM1
Column: 41559_2020_1166_MOESM3_ESM.xlsx-S13-Unnamed_3
Caption: coverage with PacBio long reads and 20-fold coverage of Hi-C sequences of the estimated **1**  Supplementary Tables 1–22

Genes (102): PM20D1, ABCG5, SYTL1, AASDH, ECE1, NUP37, DCAF17, ZBTB49, CYP1A1, SCP2, CORO7, AGMAT, FBXL17, LRRC20, TMEM130, HPS1, FANCA, HEBP2, BYSL, CENPX, NPHS1, ANAPC4, OPLAH, DIPK1C, PPIE, BEST4, GPN1, NOSTRIN, ERCC4, NMNAT3, XYLB, CENPU, SHLD2, SHTN1, TRAP1, WDR49, GMNN, SAAL1, POT1, PIK3R4, FBXL6, CHLSN, RMI1, TREH, F5, MRPS34, SLC19A3, CNGA3, PIGC, PKD2L1, LIG4, CCP110, FANCB, PPP2R3C, EPHX1, THADA, TNNI3K, RUFY2, TSPAN33, DRC5, LCT, ATOH7, MMUT, CIRSR, PPIL4, PPCS, ERCC6, ECHDC2, UGGT2, INTS7, TPTE2, MFSD1, RASSF2, ASB4, SS18L2, METTL4, WDR6, KIF6, DDX43, TBC1D19, C1D, SFR1, RARS2, PRLHR, LTO1, TMEM63B, IFT57, CIAO3, ATG4C, RHPN1, GNPTG, ST3GAL5, ABCB10, ANKZF1, AIPL1, VEGFA, SPATA6, USP3, ARSG, HMGXB3, ANKS3, URB2
Column: 41559_2020_1166_MOESM3_ESM.xlsx-S14-Unnamed_3
Caption: coverage with PacBio long reads and 20-fold coverage of Hi-C sequences of the estimated **1**  Supplementary Tables 1–22

Genes (118): RAB37, MRPS27, FGB, QSOX1, NUCB2, NPFFR2, DCT, RINT1, AGXT, NLRC3, ATF2, SLC38A10, MTF2, PEX1, STX16, PGD, GDE1, SLC7A5, RHOBTB2, RAD17, FNTA, CACNA2D1, GPSM2, ANO5, PIPOX, RHPN1, NXPE3, BCL9, RAPGEF4, LMF2, SNX7, DNAI3, P2RY8, FMOD, TRAF4, ACAP3, CDCP2, SPAST, EIF5B, DDX59, RFWD3, TMEM237, TRRAP, GNE, LDHD, NARS1, SLCO5A1, CACNA2D2, AFG1L, MSS51, ODF2, MEP1B, ANXA13, SESN1, ALKBH8, TMEM62, CYSLTR1, OXSM, BMP2, KCTD9, DENND5A, RBM15, DUS4L, CELA1, SLC4A10, SF3A2, PCSK7, PDC, CCDC30, CAPN3, KLHL30, MSL1, ANKZF1, CDHR1, PCDH1, MSRA, SIGLEC15, RECQL4, AGA, GALNT12, MRPL58, ATP13A2, ASB6, KCNJ5, IGFALS, NCOA2, TASP1, EVPL, CC2D2A, SLC4A11, NDUFAF6, ABCC4, SNX20, TERF1, YJEFN3, LONP2, PPL, GPR18, GPR174, PARVG, NUP88, MTIF2, LGR4, BANP, HADHA, ACTN2, MARF1, GSR, FASTKD3, KIAA0513, CPT1A, ITGB6, METTL18, PRSS56, GFRA4, EFHB, TRPV4, TEKT3
Column: 41559_2020_1166_MOESM3_ESM.xlsx-S15-Unnamed_1
Caption: coverage with PacBio long reads and 20-fold coverage of Hi-C sequences of the estimated **1**  Supplementary Tables 1–22

Genes (124): PROS1, RARB, TP53BP2, MGAT2, NUP205, SRRD, SGPL1, MMS22L, SNX29, RINT1, SLCO5A1, DUS4L, SF3A2, QSOX1, LMF2, LAMA5, ITGA3, CXCR1, LONP2, BAIAP3, EIF5B, ARSB, TMPRSS15, PLEKHG7, TMED6, FAM185A, NUCB2, CPT1A, TBXA2R, TNFAIP3, AGA, CYSLTR1, SMPDL3A, SUOX, TMEM67, UNG, ACAP3, IFIH1, NRAP, ANO1, GPR18, SLC19A1, MRPL2, SLC7A5, C8B, PIK3C2B, OPN3, RAPGEF4, UBP1, PPL, KCNJ13, RHPN1, EVPL, TMEM63B, CFAP221, TFB2M, UBL7, DENND5A, SLC38A10, CENPF, HADHB, B3GNT2, MRPL3, EFCAB7, POU1F1, XPO6, RCC1, IARS1, MYO16, RPAP1, NPFFR2, ATG14, TEKT3, LOXL1, TRRAP, MFSD8, RNF144B, PSMB8, ACTN2, PCSK7, KIFC3, EIF2B5, SPTBN1, TLR3, PDCD2, ODF2, MCRS1, BRINP3, RAPSN, ATP8B2, CLEC3B, TRAF4, TAF1A, PLXNB2, FNTA, ANXA13, LDAH, KCTD9, EFHB, DPAGT1, DOCK8, NDUFAF1, PGD, MED20, ITIH2, DSEL, DENND2A, SMO, DNAJC18, GOLGA3, HLTF, FGB, MTF2, LMBR1, MTMR14, OXSM, DPT, FILIP1, IQUB, HADHA, IGSF11, TMEM62, ITSN1, POR
Column: 41559_2020_1166_MOESM3_ESM.xlsx-S15-Unnamed_4
Caption: coverage with PacBio long reads and 20-fold coverage of Hi-C sequences of the estimated **1**  Supplementary Tables 1–22

Genes (33): CALCOCO1, SF3A2, MFSD8, SLC38A10, RAB14, GNA13, REP15, PHF3, COL9A3, RPGRIP1L, KBTBD7, MATN1, MTF2, NEFL, TTC7A, KNOP1, RPAP3, CCDC158, ANXA5, HLCS, GOLGA3, MYH11, SOX6, NUCB2, FBF1, EPS15, POU1F1, RNASEH1, CERS2, SUDS3, AGAP2, NCOR1, NAT10
Column: 41559_2020_1166_MOESM3_ESM.xlsx-S15-Unnamed_7
Caption: coverage with PacBio long reads and 20-fold coverage of Hi-C sequences of the estimated **1**  Supplementary Tables 1–22

Genes (83): HSD17B4, ADCY6, ANKZF1, ZC3H7A, DPT, SMG6, CNGA1, FBF1, LAMA5, CDS2, XPC, SF3A2, TCF25, INTS6, POLK, DPP7, ARHGAP40, PREPL, PGAP1, ZDHHC3, MARF1, GPR18, RHPN1, COPS6, ANXA13, SV2A, ANKRD16, ATP1B1, SUMF2, PREX1, B3GALT2, IL17RA, ZDHHC2, PHF14, NCOA4, CPO, IGHMBP2, FASTKD2, HEMK2, CSF3R, PLSCR2, CYSLTR1, MADD, FAM13B, EVPL, RAB14, PPIL4, KLC1, NUDT13, BMS1, ADAMTS8, PLB1, SERGEF, MTMR14, NPFFR2, KIRREL3, TTC22, PPL, KIFC3, CNTN1, SLC17A5, TMED6, PKP2, IFIH1, FLII, CLDN15, PLXNB2, SNED1, LMBR1, PGD, POLRMT, FAM185A, TREH, TMEFF2, TBC1D22B, ATG14, AMIGO1, POLR3C, POU1F1, SLC38A10, FGG, ANXA1, ASB6
Column: 41559_2020_1166_MOESM3_ESM.xlsx-S15-Unnamed_10
Caption: coverage with PacBio long reads and 20-fold coverage of Hi-C sequences of the estimated **1**  Supplementary Tables 1–22

Genes (105): TSPAN8, AP4S1, PTPRC, CALCOCO2, SLC7A5, EIF2AK2, AP3S2, IL23R, WDPCP, PARP9, LINS1, MMP21, CD109, METTL15, ZNF804A, ZRANB3, IL12RB2, CXCL13, NMI, CALCOCO1, UPP1, IFIH1, ADGRG1, ADCY2, MLH3, RP1, ERICH3, ZNF185, ITPRID1, CSF3R, IL5RA, SOWAHC, VCAM1, PXN, PRRG4, ATF7IP, ANKRD60, GTSE1, CASP8AP2, MAP10, GPR39, UBE2U, GPATCH8, CRH, FANK1, AHCTF1, CDHR3, CD200, SLC2A6, TNFSF11, TMEM154, RTN4, COXFA4L3, EFCAB12, CMTM6, CD6, SLC25A53, SLF2, S1PR4, SLC19A2, SERPINF2, LCORL, SELPLG, ATXN7L1, ANKS1A, IL1RAP, TCF20, LRRC25, CD79B, PDE4DIP, COMMD3, OPN3, QTGAL, DLC1, LGALS9, MISO1, SYNE2, LEPR, CD276, GAB3, MMADHC, CENPE, MYO5B, USP53, FYB2, ATOH1, RBM43, RP1L1, LDAH, AP4E1, MARCO, GON4L, CCDC92, SLX9, UIMC1, GPR148, GNRH1, RBBP8, LRRC43, PTPRJ, AR, SPA17, TMEM108, ADGRF5, IRAG2
Column: 41559_2020_1166_MOESM3_ESM.xlsx-S17-Unnamed_6
Caption: coverage with PacBio long reads and 20-fold coverage of Hi-C sequences of the estimated **1**  Supplementary Tables 1–22

Genes (26): GRM6, GRM8, GRM1, GRM3, GRIK5, GRIN3B, GRID2, GRIN3A, GRIN2B, GRIK3, GRM5, GRIN2A, GRIN2C, GRIA3, GRM4, GRM2, GRIN2D, GRIK2, GRIA1, GRIK1, GRIK4, GRID1, GRIA4, GRIA2, GRIN1, GRM7
Column: 41559_2020_1166_MOESM3_ESM.xlsx-S19-Unnamed_3
Caption: coverage with PacBio long reads and 20-fold coverage of Hi-C sequences of the estimated **1**  Supplementary Tables 1–22

Paper: PMC7269910
